Paper: PMC13628094
Source: Rummagene, which extracts columns of genes from supplementary tables. Genes are given as human symbols even where the study used another organism, and not in the table's order.

Column: cd-26-0542_supplementary_table_2_suppst2.xlsx-Foglio1-Unnamed_27
Genes (31): AGGF1 ANKRD18B ATP5MG BACC1 C4A CALM2 DNAJC25 GOSR2 GPHRA GSTT2 H3-3A HSPA1A KLHL41 KRT34 LY6G6D MT1F MT1G PLEKHA8 PPAN-P2RY11 PWP2 RHOV RPL17-C18orf32 SCN1A SHPK SMIM7 SNRPG SPATA31A1 TCAF2 ZC3H12B ZFY ZRSR2

Column: cd-26-0542_supplementary_table_2_suppst2.xlsx-Foglio1-Unnamed_28
Genes (23): ANKRD18A ATP5MG BACC1 C4B CALM3 CCL15 CLN3 FBXO31 GOSR2 GPHRA GSTT2B HSPA1B KLHL41 LY6G6D MT1B MT1G PPAN RPL17 SCN2A SPATA31A5 TCAF2 ZC3H12B ZFY

Column: cd-26-0542_supplementary_table_2_suppst2.xlsx-Foglio1-Unnamed_29
Genes (19): ANKRD18A C4A CLN3 FBXO31 GOSR2 GPHRB GSTT2B LY6G6D MT1X PLEKHA8 PLPP3 PPAN RPL17 SCN1A SMIM7 SPATA31A6 TCAF2 ZC3H12C ZFY

Column: cd-26-0542_supplementary_table_2_suppst2.xlsx-Foglio1-Unnamed_30
Genes (13): ANKRD18B C4A CLN3 GOSR2 LY6G6D PLEKHA8 PPAN RPL17 SCN3A SPATA31A3 TCAF2 ZC3H12C ZFX

Column: cd-26-0542_supplementary_table_2_suppst2.xlsx-Foglio1-Unnamed_31
Genes (8): C4A GOSR2 LY6G6D PLEKHA8 RPL17 SCN1A SPATA31A7 ZFX

Column: cd-26-0542_supplementary_table_2_suppst2.xlsx-Foglio1-Unnamed_32
Genes (6): C4B CLN3 GOSR2 LY6G6D SCN1A ZFX

Column: cd-26-0542_supplementary_table_2_suppst2.xlsx-Foglio1-Unnamed_34
Genes (5): C4A CLN3 GOSR2 LY6G6D SCN10A

Column: cd-26-0542_supplementary_table_2_suppst2.xlsx-Foglio1-Unnamed_35
Genes (5): C4B CLN3 GOSR2 LY6G6D SCN9A

Column: cd-26-0542_supplementary_table_4_suppst4.xlsx-Foglio1-Unnamed_25
Genes (1054): AAGAB ABCB7 ABHD13 ABHD2 ABI1 ABI2 ACAA2 ACOX1 ACSL5 ACSM3 ACTR10 ACTR3 ACYP1 ADA ADAT3 ADGRE5 ADRM1 AFG3L2 AGPAT1 AGPS AIMP2 AJUBA AK4 AKAP8 AKR7A2 ALDH3A2 ALDH6A1 ALYREF AMMECR1 ANAPC5 ANKFY1 ANKMY2 ANO10 AOC1 AP3D1 AP3S1 AP4E1 AP4M1 AP5B1 API5 APOL2 APOO AQR ARF4 ARFGAP3 ARFIP1 ARFRP1 ARHGAP10 ARHGAP27 ARHGDIB ARHGEF2 ARIH1 ARL15 ASAP1 ASCC3 ASH2L ASNS ASPSCR1 ASRGL1 ATG101 ATG2A ATG4C ATOX1 ATP11B ATP13A3 ATP5F1A ATP5PB ATP5PO ATP6V1B2 ATP6V1E1 ATP6V1H AZI2 BABAM2 BBC3 BCAM BCL10 BLOC1S1 BOP1 BORCS5 BORCS8 BPHL BRAT1 BRD3 BRD4 BRK1 BYSL BZW1 C1QA C1orf122 C1orf174 C1orf35 C1orf50 C2 C5orf24 C8orf82 C9orf78 CADM4 CALD1 CAMSAP1 CAPRIN1 CAPZA2 CARMIL1 CASTOR2 CBLB CCAR2 CCDC117 CCDC15 CCDC22 CCDC25 CCDC28A CCDC85C CCDC88A CCM2 CD58 CDC16 CDC27 CDC45 CDCA5 CDK1 CDK2AP1 CDK7 CDR2L CEACAM5 CEP78 CERS6 CETN2 CFAP91 CFDP1 CFL1 CGGBP1 CHAF1B CHCHD7 CHD2 CHD3 CHEK2 CHERP CHMP4C CHMP6 CHST14 CHTF18 CIZ1 CKAP5 CLASRP CLEC16A CLINT1 CLSTN1 CMAS CMC2 CMPK2 CNEP1R1 CNKSR1 CNP COA7 COG3 COG5 COMMD4 COMMD8 COPE COPG2 COPS2 COPS8 COPZ1 COQ5 CORO1C CPT2 CRAT CREBBP CREG1 CRIM1 CRYZL1 CSDE1 CSNK1G1 CSNK2A1 CSRP2 CSTF1 CSTF2 CTBP2 CTDP1 CTIF CTNNBL1 CUL3 CUL4A CUX1 CWF19L2 CYB5R2 CYBC1 CYC1 CYFIP1 CYTH2 DAO DAPP1 DAXX DCP1A DCP1B DCTN1 DCUN1D1 DCXR DDAH2 DDC DDHD1 DDI2 DDR1 DDX20 DDX46 DDX51 DDX59 DDX6 DEK DENND1A DENND4C DENR DGAT1 DGCR8 DHCR24 DHRS3 DHX33 DHX37 DHX38 DLG1 DLK2 DMAC2L DNAH17 DNAJB12 DNAJB9 DOCK1 DOCK6 DPAGT1 DPCD DPH7 DPM1 DPM3 DPY19L3 DRAM2 DSCC1 DST DTNBP1 DUS3L DYNC1H1 DYNLL1 DYNLT1 ECT2 EDC4 EGLN1 EHMT2 EIF3A EIF3H EIF4A1 EIF4G2 EIF4H ELAVL1 ELOVL1 ELP5 EMC10 EMC6 EMD EP300 EPG5 ERC1 ERCC5 ERG28 ERI3 ETF1 EVA1A EXOC1 EXOC2 EXOC4 EXOC5 EXOC7 EXOSC4 EXOSC9 EXTL3 EYA3 FA2H FABP1 FAF2 FAHD1 FAHD2A FAM107B FAM114A2 FAM174A FAM185A FASTKD1 FASTKD3 FASTKD5 FAT1 FBLIM1 FBP1 FBXL18 FBXO11 FBXO21 FBXO30 FBXO46 FBXO6 FCN3 FDFT1 FDPS FDX2 FDXR FEM1A FEM1B FGFR1OP2 FHOD1 FIGNL1 FKBP2 FLYWCH2 FN3K FN3KRP FPGS FRAS1 FRYL FUBP3 FURIN FUT8 FXR1 FXR2 FXYD3 GAK GALNT1 GALNT10 GALNT12 GALNT2 GALNT3 GALNT6 GARS1 GCA GCNT1 GCSH GDF15 GDI1 GDPD1 GEMIN4 GEMIN8 GLB1L2 GLG1 GLRX GLRX5 GLS2 GLTP GNG12 GNPNAT1 GNPTG GPATCH11 GPATCH8 GPC1 GPR108 GPX4 GRHPR GRIPAP1 GSKIP GSTK1 GTF2A2 GTF2E2 GTPBP8 GYS1 HACL1 HEATR9 HEBP1 HEXD HEXIM1 HIBCH HIKESHI HINT1 HLA-E HLCS HM13 HMBS HMGB2 HMGB3 HMGN1 HMOX1 HMOX2 HNF1A HNRNPD HNRNPL HNRNPR HNRNPU HOMER1 HPF1 HPS6 HR HSD17B8 HSDL2 HSF1 HSPA1L HSPA9 HTATIP2 HTT HYAL2 IER3IP1 IFIT5 IFRD1 IFT74 IFT88 IL6ST IMMT INSIG2 INSRR INTS14 INTS4 IPO13 ISCU ITFG2 ITGA6 ITM2C ITSN2 IVNS1ABP JMJD6 KAT6A KATNB1 KBTBD8 KCNQ3 KCTD5 KDM3B KEAP1 KHDRBS1 KIAA0319L KIAA0930 KIAA1143 KIAA1191 KIF16B KIF20B KIN KITLG KLC4 KLK10 KPNA2 KRAS KRT16 KRT18 KXD1 LAD1 LAMB3 LAMTOR2 LAMTOR3 LANCL1 LARP7 LCOR LDB1 LENG1 LIG1 LIPE LLPH LMNA LMNB1 LMNB2 LNPK LONP2 LPCAT4 LPGAT1 LRCH3 LRIF1 LRRC42 LSG1 LSR LUZP1 LXN LYPLA1 MACF1 MAD1L1 MAGI3 MANBAL MAPK1 MAPK9 MAPKAPK2 MARCHF7 MARCKS MARK2 MARVELD2 MBOAT2 MCEE MCM3AP MCM4 MCM7 MDH1 MECR MED1 MED21 MED29 MED4 MEI1 METTL17 METTL27 METTL3 METTL5 MFAP1 MFGE8 MFHAS1 MFSD12 MGAT4B MGST2 MIB1 MIER1 MIMS1 MIS12 MLLT3 MLLT6 MMAB MMP24OS MOB2 MOCS2 MON1B MORF4L2 MOSPD2 MOV10 MPHOSPH8 MPP7 MRPL11 MRPL12 MRPL15 MRPL23 MRPL35 MRPS18A MSH2 MT-ATP6 MT-CO3 MTA3 MTCL2 MTHFD1L MTHFD2 MTM1 MTO1 MTOR MYL6B MYL9 MYOF MYZAP N4BP2L2 NADK NAPB NAXD NCKAP1 NCKIPSD NCOA2 NCOA3 NCOR2 NDRG2 NDUFA5 NDUFAF7 NDUFB8 NDUFC2 NDUFS3 NDUFS4 NDUFV3 NEDD1 NEK5 NELFCD NELFE NEMF NEU1 NF1 NF2 NFIB NFRKB NFX1 NFYC NGLY1 NHS NHSL1 NIFK NIT1 NKD2 NMNAT1 NOC4L NOL10 NOL3 NOPCHAP1 NOS1AP NOSIP NOSTRIN NPNT NQO2 NRAS NRF1 NSF NSMCE1 NSMCE3 NSUN2 NT5C NT5C2 NT5C3B NTMT1 NUDT21 NUDT8 NUFIP2 NUMB NUP214 NUSAP1 NXF1 OCRL OSBPL10 OSBPL8 OSBPL9 OSGEP OXNAD1 P2RX4 P4HA1 PABPC1 PABPC4 PACSIN3 PAIP1 PAK2 PALD1 PAN2 PARK7 PARP14 PARP16 PARP4 PARP9 PATJ PAXX PCF11 PCIF1 PCK2 PCM1 PDAP1 PDIA3 PDLIM7 PELO PEX11B PEX13 PEX3 PGAP4 PGS1 PHAX PHF10 PHF23 PHF5A PHF6 PHLDA1 PHLDA2 PI4KA PIBF1 PIK3CA PIK3R1 PIK3R2 PIP4K2B PIP4K2C PLAAT3 PLD1 PLEKHA6 PLIN2 PLPP6 PLSCR1 PLTP PLXNA1 PNISR PNN POLD2 POLE POLR1E POLR3D POMGNT1 POTEI POU2AF3 PPA2 PPCS PPFIBP2 PPIP5K2 PPM1G PPM1H PPOX PPP1R10 PPP4R2 PPP5C PPT1 PQBP1 PRIM2 PRMT3 PROM2 PROX1 PRP4K PRPF19 PRPF31 PRPF39 PRPF40A PRPS1 PRR14L PRSS1 PRSS21 PRTFDC1 PSIP1 PSMA2 PSMB3 PSMC3IP PSMC4 PSMC5 PSMD11 PSMD14 PSMD4 PSMD6 PSMD8 PSME2 PSPC1 PTBP2 PTEN PTMA PTPN6 PTPN9 PTPRG PUM1 PUM2 PUS3 PUS7L PYCR1 QDPR QRICH1 QRICH2 QSOX1 RAB11FIP2 RAB11FIP3 RAB12 RAB13 RAB24 RAB3A RAB3IP RAB5A RAB8B RABAC1 RABGGTA RABL6 RAD54L2 RALA RALGAPA2 RALY RAP1A RARS1 RASEF RASSF7 RAVER1 RB1 RBBP8 RBM12B RBM26 RBM6 RBX1 RCC2 RCOR3 RDH13 REEP6 RERE REX1BD RFC2 RFC3 RFC5 RFX1 RFX7 RGPD5 RGS14 RHBDF2 RMC1 RNASEH2C RNASEL RNGTT RNMT RNPEPL1 ROMO1 RPL13 RPL13A RPL15 RPL18A RPL21 RPL23A RPL26 RPL27 RPL7A RPP40 RPRD1A RPS10-NUDT3 RPS14 RPS15 RPS15A RPS16 RPS18 RPS19 RPS24 RPS26 RPS27 RPS27L RPS4X RPS6 RRAGC RRS1 RTCA RWDD2B RWDD4 RXYLT1 SAP18 SARNP SCAF8 SCFD2 SCOC SCRN3 SDCBP SDHAF4 SDR39U1 SEC14L2 SELENOH SERPINB1 SERPINB6 SF3B1 SF3B2 SF3B3 SF3B4 SF3B5 SF3B6 SFPQ SFXN2 SFXN4 SGK3 SGSM2 SH3BGRL SH3BGRL2 SH3BP2 SH3GL1 SHB SIDT1 SKIC3 SLAIN1 SLC11A2 SLC12A2 SLC12A8 SLC15A4 SLC25A38 SLC26A6 SLC28A3 SLC35B2 SLC35B3 SLC38A1 SLC38A10 SLC38A2 SLC39A6 SLC3A2 SLC44A1 SLC44A3 SLC4A1AP SLC4A2 SLC50A1 SLC52A2 SLC5A6 SLC7A5 SLC9A1 SLCO4A1 SMARCB1 SMARCC1 SMARCD2 SMC1A SMC3 SMC5 SMG7 SMIM24 SMPD4 SMYD2 SMYD5 SNAPIN SNRNP25 SNRPA SNRPC SNX3 SNX9 SP110 SPAG5 SPAG9 SPCS2 SPOUT1 SPPL2B SPRING1 SPTAN1 SPTBN1 SQLE SRC SRGAP2 SRP54 SRPK1 SRSF1 SRSF11 SRSF5 SSH1 SSH2 SSX2IP ST6GALNAC4 STAG1 STAG2 STAT2 STEAP4 STK38L STRIP1 STRIP2 STRN3 STUB1 STX18 STXBP3 SULF2 SUMO2 SYNCRIP SYNJ2 TARDBP TARS2 TASOR TASOR2 TATDN1 TATDN3 TAX1BP1 TBC1D13 TBC1D20 TBCK TC2N TCEA3 TCF20 TDP2 TECR TEDC1 TEX2 TEX264 TFPI THG1L THOC7 THUMPD2 TIA1 TIAL1 TIMM17B TINAGL1 TJAP1 TK2 TM9SF2 TMBIM1 TMED8 TMED9 TMEM139 TMEM167A TMEM175 TMEM179B TMEM181 TMEM208 TMEM237 TMEM243 TMEM245 TMEM259 TMEM38A TMEM41A TMEM54 TMEM63B TMEM65 TMEM67 TMEM68 TMEM94 TMEM9B TMF1 TMLHE TMTC2 TNFRSF6B TNIK TOE1 TOM1 TOM1L2 TOMM20 TOP2B TPBG TPCN1 TPD52L2 TPK1 TPM3 TPRN TRABD TRAF7 TRAPPC10 TRAPPC11 TRAPPC3 TRAPPC6A TRIM24 TRIM27 TRIM28 TRIM65 TRIP4 TRMT10C TRMT5 TRMT61B TRNT1 TSFM TSG101 TSKU TSLIG3A TSPAN13 TSPAN14 TSTD1 TTBK1 TTC1 TTC12 TTC17 TTC22 TTC9C TXNIP TYMS U2SURP UBE2D3 UBE2E3 UBE2I UBE2V2 UBL4A UBQLN1 UBR5 UCHL5 UCK1 UFM1 UQCR10 UROS USP10 USP34 USP36 USP48 VAPA VAPB VAT1 VMA21 VMA22 VPS45 VPS4A VSIG10 VWA8 WAPL WASHC2A WBP2 WBP4 WDR13 WDR44 WDR48 WDR55 WDR70 WDR91 WDTC1 WIZ XAB2 XAF1 XRCC4 YAF2 YBX3 YWHAQ YY1AP1 ZBTB1 ZC3H18 ZC3HAV1 ZCCHC2 ZDHHC21 ZDHHC5 ZFAND2B ZFAND6 ZMYM4 ZNF185 ZNF207 ZNF318 ZNF428 ZNF609 ZNF706 ZNF830 ZYG11B

Column: cd-26-0542_supplementary_table_4_suppst4.xlsx-Foglio1-Unnamed_28
Genes (1069): AAGAB ABCB7 ABHD13 ABHD2 ABI1 ABI2 ACAA2 ACOX1 ACSL5 ACSM3 ACTR10 ACTR3 ACYP1 ADA ADAT3 ADGRE5 ADRM1 AFG3L2 AGPAT1 AGPS AIMP2 AJUBA AK4 AKAP8 AKR7A2 ALDH3A2 ALDH6A1 ALYREF AMMECR1 ANAPC5 ANKFY1 ANKMY2 ANO10 AOC1 AP3D1 AP3S1 AP4E1 AP4M1 AP5B1 API5 APOL2 APOO AQR ARF4 ARFGAP3 ARFIP1 ARFRP1 ARHGAP10 ARHGAP27 ARHGDIB ARHGEF2 ARIH1 ARL15 ARPIN-AP3S2 ASAP1 ASCC3 ASH2L ASNS ASPSCR1 ASRGL1 ATG101 ATG2A ATG4C ATOX1 ATP11B ATP13A3 ATP5F1A ATP5F1E ATP5PB ATP5PO ATP6V1B2 ATP6V1E1 ATP6V1H AZI2 BABAM2 BBC3 BCAM BCL10 BLOC1S1 BOP1 BORCS5 BORCS8 BPHL BRAT1 BRD3 BRD4 BRK1 BYSL BZW1 C1QA C1orf122 C1orf174 C1orf226 C1orf35 C1orf50 C2 C5orf24 C8orf82 C9orf78 CADM4 CALD1 CALM1 CAMSAP1 CAPRIN1 CAPZA2 CARMIL1 CASTOR2 CBLB CCAR2 CCDC117 CCDC15 CCDC22 CCDC25 CCDC28A CCDC85C CCDC88A CCM2 CD58 CDC16 CDC27 CDC45 CDCA5 CDK1 CDK2AP1 CDK7 CDR2L CEACAM5 CEP78 CERS6 CETN2 CFAP91 CFDP1 CFL1 CGGBP1 CHAF1B CHCHD7 CHD2 CHD3 CHEK2 CHERP CHMP4C CHMP6 CHST14 CHTF18 CIZ1 CKAP5 CLASRP CLEC16A CLINT1 CLSTN1 CMAS CMC2 CMPK2 CNEP1R1 CNKSR1 CNP COA7 COG3 COG5 COMMD4 COMMD8 COPE COPG2 COPS2 COPS8 COPZ1 COQ5 CORO1C CPT2 CRAT CREBBP CREG1 CRIM1 CRYZL1 CSDE1 CSNK1G1 CSNK2A1 CSRP2 CSTF1 CSTF2 CTBP2 CTDP1 CTIF CTNNBL1 CUL3 CUL4A CUX1 CWF19L2 CYB5R2 CYBC1 CYC1 CYFIP1 CYTH2 DAO DAPP1 DAXX DCP1A DCP1B DCTN1 DCUN1D1 DCXR DDAH2 DDC DDHD1 DDI2 DDR1 DDX20 DDX46 DDX51 DDX59 DDX6 DEK DENND1A DENND4C DENR DGAT1 DGCR8 DHCR24 DHRS3 DHX33 DHX37 DHX38 DLG1 DLK2 DMAC2L DNAH17 DNAJB12 DNAJB9 DNAJC25-GNG10 DOCK1 DOCK6 DPAGT1 DPCD DPH7 DPM1 DPM3 DPY19L3 DRAM2 DSCC1 DST DTNBP1 DUS3L DYNC1H1 DYNLL1 DYNLT1 ECT2 EDC4 EGLN1 EHMT2 EIF3A EIF3H EIF4A1 EIF4G2 EIF4H ELAVL1 ELOVL1 ELP5 EMC10 EMC6 EMD EP300 EPG5 ERC1 ERCC5 ERG28 ERI3 ETF1 EVA1A EXOC1 EXOC2 EXOC4 EXOC5 EXOC7 EXOSC4 EXOSC9 EXTL3 EYA3 FA2H FABP1 FAF2 FAHD1 FAHD2A FAM107B FAM114A2 FAM174A FAM185A FASTKD1 FASTKD3 FASTKD5 FAT1 FBLIM1 FBP1 FBXL18 FBXO11 FBXO21 FBXO30 FBXO46 FBXO6 FCN3 FDFT1 FDPS FDX2 FDXR FEM1A FEM1B FGFR1OP2 FHOD1 FIGNL1 FKBP2 FLYWCH2 FN3K FN3KRP FPGS FRAS1 FRYL FUBP3 FURIN FUT8 FXR1 FXR2 FXYD3 GAK GALNT1 GALNT10 GALNT12 GALNT2 GALNT3 GALNT6 GARS1 GCA GCNT1 GCSH GDF15 GDI1 GDPD1 GEMIN4 GEMIN8 GLB1L2 GLG1 GLRX GLRX5 GLS2 GLTP GNG12 GNPNAT1 GNPTG GPATCH11 GPATCH8 GPC1 GPR108 GPX4 GRHPR GRIPAP1 GSKIP GSTK1 GTF2A2 GTF2E2 GTPBP8 GYS1 H3-3B HACL1 HEATR9 HEBP1 HEXD HEXIM1 HIBCH HIKESHI HINT1 HLA-E HLCS HM13 HMBS HMGB2 HMGB3 HMGN1 HMOX1 HMOX2 HNF1A HNF4A HNRNPD HNRNPL HNRNPR HNRNPU HOMER1 HPF1 HPS6 HR HSD17B8 HSDL2 HSF1 HSPA1L HSPA9 HTATIP2 HTT HYAL2 IER3IP1 IFIT5 IFRD1 IFT74 IFT88 IL6ST IMMT INSIG2 INSRR INTS14 INTS4 IPO13 ISCU ITFG2 ITGA6 ITM2C ITSN2 IVNS1ABP JMJD6 KAT6A KATNB1 KBTBD8 KCNQ3 KCTD5 KDM3B KEAP1 KHDRBS1 KIAA0319L KIAA0930 KIAA1143 KIAA1191 KIF16B KIF20B KIN KITLG KLC4 KLHL13 KLK10 KPNA2 KRAS KRT16 KRT18 KXD1 LAD1 LAMB3 LAMTOR2 LAMTOR3 LANCL1 LARP7 LCOR LDB1 LENG1 LIG1 LIPE LLPH LMNA LMNB1 LMNB2 LNPK LONP2 LPCAT4 LPGAT1 LRCH3 LRIF1 LRRC42 LSG1 LSR LUZP1 LXN LYPLA1 MACF1 MAD1L1 MAGI3 MANBAL MAPK1 MAPK9 MAPKAPK2 MARCHF7 MARCKS MARK2 MARVELD2 MBOAT2 MCEE MCM3AP MCM4 MCM7 MDH1 MECR MED1 MED21 MED29 MED4 MEI1 METTL17 METTL27 METTL3 METTL5 MFAP1 MFGE8 MFHAS1 MFSD12 MGAT4B MGST2 MIB1 MIER1 MIMS1 MIS12 MLLT3 MLLT6 MMAB MMP24OS MOB2 MOCS2 MON1B MORF4L2 MOSPD2 MOV10 MPHOSPH8 MPP7 MRPL11 MRPL12 MRPL15 MRPL23 MRPL35 MRPS18A MSH2 MT-ATP6 MT-CO3 MTA3 MTCL2 MTHFD1L MTHFD2 MTM1 MTO1 MTOR MYL6B MYL9 MYOF MYZAP N4BP2L2 NADK NAPB NAXD NCKAP1 NCKIPSD NCOA2 NCOA3 NCOR2 NDRG2 NDUFA5 NDUFAF7 NDUFB8 NDUFC2 NDUFS3 NDUFS4 NDUFV3 NEDD1 NEK5 NELFCD NELFE NEMF NEU1 NF1 NF2 NFIB NFRKB NFX1 NFYC NGLY1 NHS NHSL1 NIFK NIT1 NKD2 NMNAT1 NOC4L NOL10 NOL3 NOPCHAP1 NOS1AP NOSIP NOSTRIN NPNT NQO2 NRAS NRF1 NSF NSMCE1 NSMCE3 NSUN2 NT5C NT5C2 NT5C3B NTMT1 NUDT21 NUDT8 NUFIP2 NUMB NUP214 NUSAP1 NXF1 OCRL OSBPL10 OSBPL8 OSBPL9 OSGEP OXNAD1 P2RX4 P4HA1 PABPC1 PABPC4 PACSIN3 PAIP1 PAK2 PALD1 PAN2 PARK7 PARP14 PARP16 PARP4 PARP9 PATJ PAXX PCF11 PCIF1 PCK2 PCM1 PDAP1 PDIA3 PDLIM7 PELO PEX11B PEX13 PEX3 PGAP4 PGS1 PHAX PHF10 PHF23 PHF5A PHF6 PHLDA1 PHLDA2 PI4KA PIBF1 PIK3CA PIK3R1 PIK3R2 PIP4K2B PIP4K2C PLAAT3 PLD1 PLEKHA6 PLIN2 PLPP6 PLSCR1 PLTP PLXNA1 PNISR PNN POC1B-GALNT4 POLD2 POLE POLR1E POLR3D POMGNT1 POTEI POU2AF3 PPA2 PPCS PPFIBP2 PPIP5K2 PPM1G PPM1H PPOX PPP1R10 PPP3R1 PPP4R2 PPP5C PPT1 PQBP1 PRIM2 PRMT3 PROM2 PROX1 PRP4K PRPF19 PRPF31 PRPF39 PRPF40A PRPS1 PRR14L PRSS1 PRSS21 PRTFDC1 PSIP1 PSMA2 PSMB3 PSMC3IP PSMC4 PSMC5 PSMD11 PSMD14 PSMD4 PSMD6 PSMD8 PSME2 PSPC1 PTBP2 PTEN PTMA PTPN6 PTPN9 PTPRG PUM1 PUM2 PUS3 PUS7L PYCR1 QDPR QRICH1 QRICH2 QSOX1 RAB11FIP2 RAB11FIP3 RAB12 RAB13 RAB24 RAB3A RAB3IP RAB5A RAB8B RABAC1 RABGGTA RABL6 RAD54L2 RALA RALGAPA2 RALY RAP1A RARS1 RASEF RASSF7 RAVER1 RB1 RBBP8 RBM12B RBM26 RBM6 RBX1 RCC2 RCOR3 RDH13 REEP6 RERE REX1BD RFC2 RFC3 RFC5 RFX1 RFX7 RGPD5 RGS14 RHBDF2 RMC1 RNASEH2C RNASEL RNGTT RNMT RNPEPL1 ROMO1 RPL13 RPL13A RPL15 RPL18A RPL21 RPL23A RPL26 RPL27 RPL7A RPP40 RPRD1A RPS10-NUDT3 RPS14 RPS15 RPS15A RPS16 RPS18 RPS19 RPS24 RPS26 RPS27 RPS27L RPS4X RPS6 RRAGC RRS1 RTCA RWDD2B RWDD4 RXYLT1 SAP18 SARNP SCAF8 SCFD2 SCOC SCRN3 SDCBP SDHAF4 SDR39U1 SEC14L2 SELENOH SERPINB1 SERPINB6 SF3B1 SF3B2 SF3B3 SF3B4 SF3B5 SF3B6 SFPQ SFXN2 SFXN4 SGK3 SGSM2 SH3BGRL SH3BGRL2 SH3BP2 SH3GL1 SHB SIDT1 SKIC3 SLAIN1 SLC11A2 SLC12A2 SLC12A8 SLC15A4 SLC25A38 SLC26A6 SLC28A3 SLC35B2 SLC35B3 SLC38A1 SLC38A10 SLC38A2 SLC39A6 SLC3A2 SLC44A1 SLC44A3 SLC4A1AP SLC4A2 SLC50A1 SLC52A2 SLC5A6 SLC7A5 SLC9A1 SLCO4A1 SMARCB1 SMARCC1 SMARCD2 SMC1A SMC3 SMC5 SMG7 SMIM24 SMPD4 SMYD2 SMYD5 SNAPIN SNRNP25 SNRPA SNRPC SNX3 SNX9 SP110 SPAG5 SPAG9 SPCS2 SPOUT1 SPPL2B SPRING1 SPTAN1 SPTBN1 SQLE SRC SRGAP2 SRP54 SRPK1 SRSF1 SRSF11 SRSF5 SRSF6 SSH1 SSH2 SSX2IP ST6GALNAC4 STAG1 STAG2 STAT2 STEAP4 STK38L STRIP1 STRIP2 STRN3 STUB1 STX18 STXBP3 SULF2 SUMO2 SYNCRIP SYNJ2 TARDBP TARS2 TASOR TASOR2 TATDN1 TATDN3 TAX1BP1 TBC1D13 TBC1D20 TBCK TC2N TCEA3 TCF20 TDP2 TECR TEDC1 TEX2 TEX264 TFAP2E TFPI THG1L THOC7 THUMPD2 TIA1 TIAL1 TIMM17B TINAGL1 TJAP1 TK2 TM9SF2 TMBIM1 TMED8 TMED9 TMEM139 TMEM167A TMEM175 TMEM179B TMEM181 TMEM185A TMEM208 TMEM237 TMEM243 TMEM245 TMEM259 TMEM35B TMEM38A TMEM41A TMEM54 TMEM63B TMEM65 TMEM67 TMEM68 TMEM94 TMEM9B TMF1 TMLHE TMTC2 TNFRSF6B TNIK TOE1 TOM1 TOM1L2 TOMM20 TOP2B TPBG TPCN1 TPD52L2 TPK1 TPM3 TPRN TRABD TRAF7 TRAPPC10 TRAPPC11 TRAPPC3 TRAPPC6A TRIM24 TRIM27 TRIM28 TRIM65 TRIP4 TRMT10C TRMT5 TRMT61B TRNT1 TSFM TSG101 TSKU TSLIG3A TSPAN13 TSPAN14 TSTD1 TTBK1 TTC1 TTC12 TTC17 TTC22 TTC9C TXNIP TYMS U2SURP UBE2D3 UBE2E3 UBE2I UBE2V2 UBL4A UBQLN1 UBR5 UCHL5 UCK1 UFM1 UQCR10 UROS USP10 USP34 USP36 USP46 USP48 VAPA VAPB VAT1 VMA21 VMA22 VPS45 VPS4A VSIG10 VWA8 WAPL WASHC2A WBP2 WBP4 WDR13 WDR44 WDR48 WDR55 WDR70 WDR91 WDTC1 WIZ XAB2 XAF1 XRCC4 YAF2 YBX3 YWHAQ YY1AP1 ZBTB1 ZC3H18 ZC3HAV1 ZCCHC2 ZDHHC21 ZDHHC5 ZFAND2B ZFAND6 ZMYM4 ZNF185 ZNF207 ZNF318 ZNF428 ZNF609 ZNF706 ZNF830 ZYG11B

Column: cd-26-0542_supplementary_table_6_suppst6.xlsx-Foglio1-Unnamed_24
Genes (524): ABL1 ACOT7 ACTB ACTN1 ACTR3B ACYP1 ADSS2 AFAP1L2 AFF4 AFG2B AGPAT5 AIDA AIFM2 AKT1S1 ALDOA ALG1 ALG5 AMPD2 ANAPC10 ANO1 ANO4 ANXA2 AP1G1 AP1S1 AP3S1 APEH APIP APOC1 AQP3 ARFGAP3 ARID2 ARL2BP ARL6IP4 ARVCF ATE1 ATG101 ATG3 ATIC ATP6V1B1 ATP6V1G1 ATP6V1H ATR ATRAID AUH AURKB B4GALNT3 B9D2 BABAM2 BACE1 BAZ1A BCL2L13 BCL9L BECN1 BLNK BMS1 BORCS6 BRD9 BTF3 BUD23 BZW2 C19orf53 C1QA C2CD5 C9orf78 CAB39 CACTIN CACYBP CALML4 CARD10 CARMIL1 CBFB CBX4 CCDC124 CCS CCT6A CD9 CDC42 CDKL1 CEP170 CEP68 CERS6 CFAP298 CFL1 CGGBP1 CHCHD1 CHMP5 CHPT1 CIAO2A CKAP4 CLCN7 CLDN3 CLIC1 CMSS1 CNOT2 COMMD7 COMMD8 COPZ1 CORO1A CORO7 COX7B CPEB2 CPM CPNE1 CPNE3 CPPED1 CPSF4 CPT2 CRB3 CSGALNACT2 CSTF2T CTPS2 CTU1 CTU2 CWC27 CYB5B CYBC1 CYSTM1 DAAM1 DBNDD1 DBNL DCTN2 DDB2 DDX31 DDX6 DFFA DHX35 DIMT1 DNAJB1 DNAJB9 DPCD DPY30 DPYSL2 DRG1 DUSP3 ECHDC1 EEF2 EFHD2 EI24 EIF1AD EIF1AX EIF2B4 EIF2B5 EIF2S2 EIF3M EIF4E EIF4EBP1 EIF4ENIF1 ELOC ENO1 ENO2 ENTPD4 EPPK1 EPRS1 EPS15L1 ERCC3 ERCC4 ERLIN2 EXOSC5 EXOSC7 FAAH FABP5 FADD FAM107B FAM111A FAM219A FAM53C FANCG FARS2 FARSA FASTKD3 FBXO21 FBXW11 FGFR1OP2 FKBP11 FKBP3 FLYWCH2 FNBP1 FOS FOXRED2 FRMD8 GABARAP GCNA GET3 GLO1 GLS GMPPA GNB1L GPALPP1 GPX2 GSK3A GSR GSTP1 GTF2H3 GTF3C3 H1-3 H1-4 HACL1 HDAC4 HGFAC HGS HIGD2A HIP1R HLA-C HLA-DPB1 HLA-G HMGB1 HMGB2 HMGB3 HMGN2 HNRNPAB HNRNPU HPCAL1 HS1BP3 HSP90AB1 HSPA8 IAH1 IGBP1 IGFALS IL18 IMPDH2 ISY1 KIAA0930 KIAA1143 KIF2A KIF3B KYAT3 LAMTOR5 LENG9 LHPP LIG4 LIMD1 LPCAT1 LPCAT3 LRP5 LRRC47 LSM2 LSM4 LSM8 LTAP1 LUM LYSMD2 MACF1 MAF1 MAP4 MAP7D3 MAPRE2 MATR3 MAU2 MBOAT7 MED20 MEI1 MEST MGLL MGST2 MICAL3 MIOS MISP3 MME MOB1A MOB2 MOCS2 MON1A MPG MRPL30 MSRA MT-ND5 MTHFR MYH14 MYL9 MYO15B MYO1C MYO6 NAA15 NAPRT NARS1 NBN NCBP2 NDUFAB1 NEBL NEK4 NEU1 NFKBIL1 NID1 NOP14 NPEPL1 NUDCD2 NUDT18 NUDT4 NUP153 OSTC P4HA2 PABPC1 PAF1 PAIP2 PAM PAPSS1 PARK7 PCDHGA11 PCM1 PCNP PDAP1 PDE6D PDLIM7 PET100 PFKFB4 PFN1 PGLS PHKB PI4KB PIGG PIGN PIGO PIP5K1C PKLR PKM PLEC PLS3 PLSCR3 PMM2 POLDIP3 POLE3 POLR1C POLR1G PPFIBP1 PPIA PPIE PPM1B PPP1R14B PPP1R1B PPP2R5E PPP3CC PPT1 PQBP1 PRMT9 PROM2 PRRC2A PSEN2 PSMA6 PSMB3 PSMB5 PSMB6 PSMC1 PSME1 PTPN2 PTRH1 PTTG1IP PURA PYCR3 RAB19 RAB1B RAB21 RAB27A RAB36 RAB3A RAB3IP RABEP1 RABGGTA RACK1 RAD23A RAD23B RAN RBBP7 RBFA RBM42 REL RELB RERE RHOC RHOQ RMND5A RNASEH2A RNF113A RNF123 RNF31 RNH1 RPL10 RPL22 RPL29 RPL37 RPL5 RPL9 RPP25L RPS14 RPS21 RPS23 RPS27A RPS29 RPS5 RTN3 RWDD2B S100A6 SACK1G SARS1 SAYSD1 SC5D SCCPDH SCLY SDCBP SDHAF2 SDHAF4 SEC11A SEC11C SECISBP2 SEPHS1 SEPSECS SERGEF SERPINB2 SERPINB9 SF1 SGMS2 SH3BGRL2 SH3BGRL3 SH3GL1 SIK3 SLC23A2 SLC25A32 SLC26A6 SLC33A1 SLC37A4 SLC61A1 SMAP2 SMDT1 SMIM26 SMURF2 SNF8 SNIP1 SNRPG SNW1 SNX12 SNX5 SNX6 SOD1 SORBS3 SPAG17 SPAG9 SPATS2L SPCS3 SPEN SPG21 SPNS1 SPR SQSTM1 SRFBP1 SRP14 SRPRB SRSF3 SSB SSNA1 SSR3 STING1 STK17A STMN1 STRN3 STUB1 SUGP2 SUMO3 SUPT4H1 TAOK3 TAPBPL TBCA TCEA1 TEX2 TEX22 TFRC THUMPD3 TIMM17B TIMM22 TKFC TKT TMEM106C TMEM164 TMEM171 TMEM238 TMEM258 TMEM259 TMEM275 TMPRSS3 TMT1B TMTC3 TNC TNNC1 TOMM5 TP53RK TPD52 TPM1 TPM3 TRAPPC10 TRIM2 TRIQK TRMT11 TRUB2 TTC17 TTC29 TTI2 TUBB TUBB2A TUBB4B TXNDC17 UBA1 UBAC1 UBE2M UBL4A UBQLN2 UBXN4 UCHL5 UPF3B UQCC4 VAMP3 VARS1 VPS26A WDR4 WDR77 XAB2 XPO1 YWHAB ZC2HC1A ZC3HAV1 ZC3HAV1L ZCCHC3 ZNF318 ZNF578 ZNF609 ZNF706 ZNRD2

Column: cd-26-0542_supplementary_table_6_suppst6.xlsx-Foglio1-Unnamed_28
Genes (526): ABL1 ACOT7 ACTB ACTN1 ACTR3B ACYP1 ADSS2 AFAP1L2 AFF4 AFG2B AGPAT5 AIDA AIFM2 AKT1S1 ALDOA ALG1 ALG5 AMPD2 ANAPC10 ANO1 ANO4 ANXA2 AP1G1 AP1S1 AP3S1 APEH APIP APOC1 AQP3 ARFGAP3 ARID2 ARL2BP ARL6IP4 ARVCF ATE1 ATG101 ATG3 ATIC ATP6V1B1 ATP6V1G1 ATP6V1H ATR ATRAID AUH AURKB B4GALNT3 B9D2 BABAM2 BACE1 BAZ1A BCL2L13 BCL9L BECN1 BLNK BMS1 BORCS6 BRD9 BTF3 BUD23 BZW2 C19orf53 C1QA C2CD5 C9orf78 CAB39 CACTIN CACYBP CALML4 CARD10 CARMIL1 CBFB CBX4 CCDC124 CCS CCT6A CD9 CDC42 CDKL1 CEP170 CEP68 CERS6 CFAP298 CFL1 CGGBP1 CHCHD1 CHMP5 CHPT1 CIAO2A CKAP4 CLCN7 CLDN3 CLIC1 CMSS1 CNOT2 COMMD7 COMMD8 COPZ1 CORO1A CORO7 COX7B CPEB2 CPM CPNE1 CPNE3 CPPED1 CPSF4 CPT2 CRB3 CSGALNACT2 CSTF2T CTPS2 CTU1 CTU2 CWC27 CYB5B CYBC1 CYSTM1 DAAM1 DBNDD1 DBNL DCTN2 DDB2 DDX31 DDX6 DFFA DHX35 DIMT1 DNAJB1 DNAJB9 DPCD DPY30 DPYSL2 DRG1 DUSP3 ECHDC1 EEF2 EFHD2 EI24 EIF1AD EIF1AX EIF2B4 EIF2B5 EIF2S2 EIF3M EIF4E EIF4EBP1 EIF4ENIF1 ELOC ENO1 ENO2 ENTPD4 EPPK1 EPRS1 EPS15L1 ERCC3 ERCC4 ERLIN2 EXOSC5 EXOSC7 FAAH FABP5 FADD FAM107B FAM111A FAM219A FAM53C FANCG FARS2 FARSA FASTKD3 FBXO21 FBXW11 FGFR1OP2 FKBP11 FKBP3 FLYWCH2 FNBP1 FOS FOXRED2 FRMD8 GABARAP GCNA GET3 GLO1 GLS GMPPA GNB1L GPALPP1 GPX2 GSK3A GSR GSTP1 GTF2H3 GTF3C3 H1-3 H1-4 H2AC4 HACL1 HDAC4 HGFAC HGS HIGD2A HIP1R HLA-C HLA-DPB1 HLA-G HMGB1 HMGB2 HMGB3 HMGN2 HNRNPAB HNRNPU HPCAL1 HS1BP3 HSP90AB1 HSPA8 IAH1 IGBP1 IGFALS IL18 IMPDH2 ISY1 KIAA0930 KIAA1143 KIF2A KIF3B KYAT3 LAMTOR5 LENG9 LHPP LIG4 LIMD1 LPCAT1 LPCAT3 LRP5 LRRC47 LSM2 LSM4 LSM8 LTAP1 LUM LYSMD2 MACF1 MAF1 MAP4 MAP7D3 MAPRE2 MATR3 MAU2 MBOAT7 MED20 MEI1 MEST MGLL MGST2 MICAL3 MIOS MISP3 MME MOB1A MOB2 MOCS2 MON1A MPG MRPL30 MSRA MT-ND5 MTHFR MYH14 MYL9 MYO15B MYO1C MYO6 NAA15 NAPRT NARS1 NBN NCBP2 NDUFAB1 NEBL NEK4 NEU1 NFKBIL1 NID1 NOP14 NPEPL1 NUDCD2 NUDT18 NUDT4 NUP153 OSTC P4HA2 PABPC1 PAF1 PAIP2 PAM PAPSS1 PARK7 PCDHGA11 PCM1 PCNP PDAP1 PDE6D PDLIM7 PET100 PFKFB4 PFN1 PGLS PHKB PI4KB PIGG PIGN PIGO PIP5K1C PKLR PKM PLEC PLS3 PLSCR3 PMM2 POLDIP3 POLE3 POLR1C POLR1G PPFIBP1 PPIA PPIE PPM1B PPP1R14B PPP1R1B PPP2R5E PPP3CC PPT1 PQBP1 PRMT9 PROM2 PRRC2A PSEN2 PSENEN PSMA6 PSMB3 PSMB5 PSMB6 PSMC1 PSME1 PTPN2 PTRH1 PTTG1IP PURA PYCR3 RAB19 RAB1B RAB21 RAB27A RAB36 RAB3A RAB3IP RABEP1 RABGGTA RACK1 RAD23A RAD23B RAN RBBP7 RBFA RBM42 REL RELB RERE RHOC RHOQ RMND5A RNASEH2A RNF113A RNF123 RNF31 RNH1 RPL10 RPL22 RPL29 RPL37 RPL5 RPL9 RPP25L RPS14 RPS21 RPS23 RPS27A RPS29 RPS5 RTN3 RWDD2B S100A6 SACK1G SARS1 SAYSD1 SC5D SCCPDH SCLY SDCBP SDHAF2 SDHAF4 SEC11A SEC11C SECISBP2 SEPHS1 SEPSECS SERGEF SERPINB2 SERPINB9 SF1 SGMS2 SH3BGRL2 SH3BGRL3 SH3GL1 SIK3 SLC23A2 SLC25A32 SLC26A6 SLC33A1 SLC37A4 SLC61A1 SMAP2 SMDT1 SMIM26 SMURF2 SNF8 SNIP1 SNRPG SNW1 SNX12 SNX5 SNX6 SOD1 SORBS3 SPAG17 SPAG9 SPATS2L SPCS3 SPEN SPG21 SPNS1 SPR SQSTM1 SRFBP1 SRP14 SRPRB SRSF3 SSB SSNA1 SSR3 STING1 STK17A STMN1 STRN3 STUB1 SUGP2 SUMO3 SUPT4H1 TAOK3 TAPBPL TBCA TCEA1 TEX2 TEX22 TFRC THUMPD3 TIMM17B TIMM22 TKFC TKT TMEM106C TMEM164 TMEM171 TMEM238 TMEM258 TMEM259 TMEM275 TMPRSS3 TMT1B TMTC3 TNC TNNC1 TOMM5 TP53RK TPD52 TPM1 TPM3 TRAPPC10 TRIM2 TRIQK TRMT11 TRUB2 TTC17 TTC29 TTI2 TUBB TUBB2A TUBB4B TXNDC17 UBA1 UBAC1 UBE2M UBL4A UBQLN2 UBXN4 UCHL5 UPF3B UQCC4 VAMP3 VARS1 VPS26A WDR4 WDR77 XAB2 XPO1 YWHAB ZC2HC1A ZC3HAV1 ZC3HAV1L ZCCHC3 ZNF318 ZNF578 ZNF609 ZNF706 ZNRD2
